Paper: PMC3767820
Gene lists read by software from the paper's tables and supplementary files (Rummagene). Names were converted to human gene symbols, whatever the organism studied; row order is not kept.

Column: pone.0073435.nxml--Unnamed_0
Caption: were used; TaqMan assay IDs and primer sets are listed in Tables 1 and **2**  SybrGreen primer sets used in QRT-PCR experimentsCXCL10CCL1gp130IL-10RAIL-17AIL-17RATNFAIP3TGF-βCycB2CycD1CASP8FADD
Genes (8): CASP8 CCL1 CXCL10 FADD IL10RA IL17A IL17RA TNFAIP3
